Source: Rummagene, which extracts columns of genes from supplementary tables. Genes are given as human symbols even where the study used another organism, and not in the table's order.

Genes (138): CASP2, ERN1, TRAF1, AIFM1, TUBA4A, RELA, ITPR3, CYCS, TUBA3E, TP53, DAB2IP, TNFRSF10D, LMNA, LMNB2, CTSZ, CTSL, TNFSF10, CTSS, FADD, CTSB, DFFB, XIAP, CTSH, FOS, BCL2L1, PTPN13, ENDOG, NFKBIA, RIPK1, TNFRSF1A, TNFRSF10C, BAD, BIRC5, IL3RA, TUBA1C, BIRC3, PARP1, CTSO, GZMB, CTSD, ATF4, LMNB1, NRAS, DDIT3, MAPK8, TUBA1B, NFKB1, TNFRSF10B, CTSV, DIABLO, CSF2RB, MAPK9, TUBA3D, PARP4, CAPN1, EIF2S1, GADD45G, CASP12, TUBA8, IKBKG, DFFA, MAPK1, PIK3R3, IL3, CFLAR, CASP6, TNF, CASP7, AKT2, TNFRSF10A, MAPK10, KRAS, PIK3R1, BCL2A1, MAP3K5, CTSF, PIDD1, PDPK1, IKBKB, MCL1, PRF1, SPTAN1, NTRK1, PIK3R2, BAK1, CTSW, MAPK3, BCL2L11, PMAIP1, TRAF2, TP53AIP1, CHUK, CASP8, TUBA1A, RAF1, MAP2K2, SPTA1, FAS, BIRC2, CTSK, CTSC, DAXX, TUBA3C, CASP9, JUN, AKT3, CASP3, FASLG, ATM, ACTB, MAP3K14, BBC3, BCL2, PIK3CB, GADD45A, NGF, BID, AKT1, TRADD, EIF2AK3, PARP3, BAX, CAPN2, ACTG1, APAF1, HRK, PIK3CD, ITPR2, TUBAL3, MAP2K1, PIK3CA, ITPR1, HRAS, CASP10, SEPTIN4, PARP2, HTRA2, GADD45B
Column: 10495_2018_1451_MOESM1_ESM.docx-0-Supplemental_Table_1_Genes_indentified_in_the_KEGG_Apoptosis_Pathway_1
Caption: Supplementary material 1 (DOCX 38 KB)

Paper: PMC5856858
